Gene lists read by software from the paper's tables and supplementary files (Rummagene). Names were converted to human gene symbols, whatever the organism studied; row order is not kept.

Genes (37): RNF128, RNF5, MARCHF2, RNF167, RNF170, RNF133, MARCHF4, RNF175, RNF145, AMFR, RNF26, RNF185, MARCHF9, SYVN1, RNF183, RNF149, RNF152, MARCHF1, RNF148, DCST1, ZFPL1, RNF122, RNF182, RNF150, RNF180, MARCHF8, ZNRF4, MARCHF6, TRIM59, RNF186, MARCHF5, RNF103, RNF13, RNF139, BFAR, RNF121, MARCHF3
Column: 12964_2014_72_MOESM1_ESM.xls-Feuil1-Additional_File_1_Design_of_the_siRNA_library

Paper: PMC4232610
